Paper: PMC8433134 (part 4 of 7)
Gene lists read by software from the paper's tables and supplementary files (Rummagene). Names were converted to human gene symbols, whatever the organism studied; row order is not kept.

Column: 41598_2021_97319_MOESM6_ESM.xlsx-non-preserved_Rb-modules-Unnamed_1
Caption: lncRNAs hub genes were identified in preserved, non- and semi-preserved Rb-modules, respectively (Supplementary File **S6**)  Supplementary File S6
Genes (1173): PTCD3, FBXO31, ADAMTSL3, RFC1, IMPDH2, PRMT9, ZNF484, ADD2, BRWD1, ALS2CL, AFMID, TOB1, LRRC45, SLC6A4, THG1L, FAM241B, PLAAT1, TOM1L1, BEND3, ADRA1B, CSPP1, RSBN1L, ECHDC3, TNFSF10, SLC25A41, ACOX3, PCM1, NEMP1, HSPB2, ZNF608, C1QTNF3, MAN2C1, COQ8A, REXO5, CEP192, DARS2, NME4, STK36, NAPEPLD, ZNF432, GRAMD1B, MTSS2, IDH2, FNBP1, ZKSCAN2, CCNB1IP1, CA11, PHF8, CRYBA4, PDSS2, ASAP3, PTGER3, EFCAB7, SERINC4, APBB3, AMIGO2, GRIP1, TSPOAP1, ARMCX4, BICRAL, ADGRG6, LANCL1, SKAP1, ARHGEF4, PGBD1, ZNF529, TMEM138, GCK, NUMA1, CACNB2, SSPN, PARD6G, MICAL3, POLG2, DGKA, GTPBP3, PPFIA3, NR1D1, OVGP1, PATZ1, SGO2, ENTREP1, FAIM2, ZSCAN30, BBS4, RBM4B, IFT38, PIK3C2B, PHF21B, GUCY1A1, INPP5J, TSPYL5, PRDM10, RBAK, GREB1, TNNI3, ZNF263, DTNA, ZNF502, PIDD1, ZNF16, LGR4, TIMP4, ZBTB9, DHX57, EXD3, ZNF404, PACSIN3, TMCC2, ACOT13, DDX39B, POPDC3, CUL4B, EIF3L, GDF10, RELN, RFX7, CASP8AP2, PPIP5K1, KCNH2, ZNF345, TDP1, PRRT1, PLEKHH3, NAA16, RGN, STUM, HNF1A, CCDC77, SUV39H1, WDR59, GNB3, CHRDL2, TSPYL4, PPEF1, RAD54L, MUS81, DHX30, DMPK, CCDC88C, CCNA1, MAP10, TRIM59, KCNQ4, MCM7, PIGP, CYP2U1, DCAF16, HDAC9, RUBCN, MAPKBP1, ZNF554, RBM24, CD7, CARNS1, LMO3, BEND5, RB1, MPP2, IL17RD, ZNF827, ZBTB5, GLI2, HIVEP1, SAXO6, CCDC136, S100PBP, C7, MIA, RCOR3, ISLR, MBLAC2, PDZRN3, GPD1, CABCOCO1, DNAH10, KIF24, SMOC1, POPDC1, PDLIM3, VWA2, HRC, FAM199X, CAMK2G, EVPL, MROH1, RIMS1, HUNK, DNAJC9, HNRNPDL, ASB3, VIRMA, SHANK1, HOXA5, TSEN54, NEIL1, MAPDA, LIG1, SLC25A23, ATXN7L1, DZIP3, ZNF784, STOX2, TFAP4, KLB, CISD1, TCOF1, GPC6, PRR12, PEX6, IFT74, FAT2, WASF3, FAM149A, TASP1, NHSL2, GPC3, MINDY4, TRIM37, SPAG8, CIDEB, ADGRA3, PMS2, CRAMP1, HOXA6, FBXO24, RBM5, RAB39B, POC1A, JADE1, FMOD, ADAMTSL1, ZNF391, METTL22, MYOCD, FLNA, AASDH, GPATCH2L, TRIP6, PARP16, MTARC1, COQ6, EFNB3, MAP3K21, KIF21A, MID2, NFYC, MYOZ1, PRRT2, SRSF12, ZNF34, KMT5C, DLEC1, PSIP1, GFAP, KIF9, CHAD, SPEF2, DAAM1, PJVK, NFIX, TIA1, ROGDI, SYT17, GPRASP2, USP49, DCP1B, SLC24A5, HSF2, ZNF12, PEBP4, TYW3, POLD2, JMJD4, RARS2, LCORL, HYI, ZNF414, TEKT3, ZNF329, RPS6KL1, PUS7, CCDC186, PEBP1, ZFAT, KCTD15, PASK, ZNF239, AKAP8L, NKIRAS1, RAB19, CHGA, HESX1, OGT, CCDC102A, USP1, ZBTB18, PLXNB3, LDHD, PDCL3, IMPG2, KBTBD7, NEK10, AGBL2, SPIN1, SCML2, IQANK1, FXN, CATSPERD, ITPKB, PTBP2, CDKL2, CNTNAP3, CEP290, PDE1A, KCTD6, PRDM11, DYNLL2, CCDC107, MYBL1, PDIK1L, MACROD2, VAMP1, THAP12, PCNT, DLG3, ZFP62, LRRC41, CFAP418, ZNF454, TULP2, WDR73, IFT57, ADCY6, MACIR, ABTB3, NSMCE4A, KLHL21, NR3C2, P4HTM, IRAG1, SH3D19, CADPS, NLN, ZNF532, RYR2, MLST8, EHHADH, ZFP37, SKA3, CATSPERG, ZCCHC12, ROR1, CEP126, TTI1, SH3BGR, PNMA8A, ZMYM4, FLT4, CCNB3, RNF175, PALB2, AMT, GAMT, SLC37A4, EBPL, BRD10, MSRB2, ACTN2, SLITRK6, ACIN1, AP4B1, BPTF, ABCC10, POC5, PFKM, ADHFE1, ZNF567, CCHCR1, CHAF1A, PRELP, DDHD1, ACAT1, HSPA4L, NBEA, DSP, DNASE1, ZNF182, ANAPC15, RDH5, HNRNPH1, SPEG, REN, SOSTDC1, MYL6B, DACH1, AP1S3, CRACDL, UQCC5, RXFP1, CRIPTO, TMEM143, MORN1, FAM13C, LUC7L, BTBD3, HOXA3, SLC25A42, DBP, DTX3, EMILIN3, ZNF397, DUSP19, COX19, DNAJC17, PRKRA, FGF14, TYMS, GRB14, TMPO, GLT8D2, ZNF789, RAP2A, ZCWPW1, TUBA1A, TCTN2, SSC4D, ADCK5, EBF1, ETAA1, STAMBPL1, CHN2, EPC1, ZNF286A, IGSF9, GATA3, PCIF1, VEGFD, TULP1, WDR76, SSX2IP, AKAP6, IRAK1BP1, INPP5E, ZBTB35, HOXA4, RAPGEF5, TRMT9B, GREB1L, EMC2, ARMC8, RPAP3, ZNF862, DNAJC18, PPFIA4, OSBPL7, TMT1A, ZNF45, GPR63, LZTS3, FILIP1, PCED1A, MSANTD3, PCNX4, IFT54, PPARGC1A, GCNT2, FAHD2A, ASB16, FTO, CCDC9B, DBF4B, TTC39C, SEMA3B, TTC21B, NUDT6, SCCPDH, NCAPD3, PSD, ULK3, CSGALNACT1, BEND6, TET2, ZNF569, ABHD10, TUBA4A, RBL1, SSBP2, DNAH1, MYH7B, SYT2, ANXA13, MEF2B, TCEA3, LAMB2, MECOM, SLC4A3, CAVIN2, FXYD1, L2HGDH, ZNF653, KNOP1, KANSL2, PEX10, KRABD3, CIART, TES, SKIDA1, ZAP70, KCNMB1, POLE3, CECR2, PNN, TGFB1I1, PTPN4, KLHL23, CIRBP, PTPRS, LYL1, SFR1, FGL1, ANGPTL1, TMEM184A, TMEM8B, SLC2A4, IQCB1, PRPF39, NUDT12, ADGRL1, HS3ST6, GAB1, CORO6, NUP43, HOXB3, ARHGAP33, CDC7, ZNF623, ZFX, PRKD1, TMEM278, MAPK8IP1, ARHGEF38, TAF1C, LGR5, ATL2, ZFP30, NUP210, DES, MCCC1, CHD1L, SIRT3, OLFML2A, KLHDC1, NOC3L, ILDR2, BNC2, PCID2, ANKRD23, RSAD1, MAP4K3, RHOF, SLC2A12, SFRP2, PLIN4, ADAMTS6, SLC27A1, MAOB, POGZ, COX20, WDR97, SHROOM3, CROCC, NABP2, MRAP2, MMUT, TACC2, CREB5, RFX2, IGSF1, CENPU, TNFRSF13B, ATP8B2, CAPRIN2, PAXIP1, TMEM107, RPRD2, ARGLU1, ZNF548, THUMPD1, HSPB8, ARMCX1, NLGN1, ACD, MBIP, METAP1D, METTL17, ZNF346, CELSR1, MAP3K15, RDH13, FOLR1, MEIS1, TENM1, GPSM2, EVC2, AAMDC, BEX2, RAD9B, LRRC49, ZNF382, SCN3A, TMEM132C, MSH2, CASD1, IL17RB, CTU2, PTER, TMEM94, CHRAC1, VPS37D, CDAN1, POLA1, WDR6, RABGAP1, ANKRD6, DZIP1L, ITGA7, RAD50, ZBTB41, MPDZ, PBX1, AFF2, KLHL22, MRPS6, TMEM200B, NRGN, ZNF23, METTL24, RAB30, FAM131C, SMC2, CHEK2, SLC22A5, BMPR1A, RPS6KA6, DEK, HOOK2, MKS1, ZNF140, SYP, ZNF605, CDKL5, PCSK4, MTARC2, NSUN7, ERAS, MLF1, CARMIL2, JADE3, RPL35A, MYSM1, NKAPL, C2CD5, FANCG, ZNF711, DDX42, TTC28, PRPF40B, AR, TUBGCP6, MEOX2, CCDC57, RORC, GABRA3, IFT56, ZCCHC2, ACOT11, TRIM52, ARHGEF19, KLHL33, VAMP2, IFT52, SNAPC4, DCPH1, CWC27, PANK4, CCDC190, MCM4, ZNF84, ZFPM2, BTLA, NCAPD2, ZNF516, LTBP1, NLGN3, CASKIN1, TRMT44, ZNF292, RPUSD1, PRIM1, GAREM1, KLHL42, KIAA0232, FGF13, CEP97, EVC, LYSMD2, HOXD10, CCDC14, ZSCAN26, ELP4, ICE2, CDCA7, ATP1A2, CILK1, ZNF518A, MADD, RHBG, MAGI3, ELP1, MEGF8, MYB, CCSER1, TMEM47, CMTM4, RBM12B, FGFR2, COIL, TACR3, WASF1, MET, LYPD6, RMI1, KATNAL1, TET1, SLC25A36, NPHP4, ESR1, THUMPD2, GEMIN2, PIM2, TTC12, CNTLN, RBMX2, KIF20B, TCF23, ZNF644, CCDC68, HAUS5, RPGRIP1L, FLNC, MGA, TUT4, ZNF25, LIN7B, AK1, GPT, LRRC75A, PKHD1L1, CYB5D1, DDAH2, CTF1, PRELID3A, DDO, SMARCA2, SUN1, RBBP9, CCDC8, DACT3, PYGO1, CEP68, HOXB5, MCCD1, TNFRSF25, GLCCI1, CASZ1, RYR3, CENPT, PKD1L3, ZKSCAN4, CENPL, MRPL23, AKAP9, CEP72, BAIAP2L2, COQ2, SYNM, ZNF354C, PIGZ, DCLK1, STX1A, ZNF445, KCNE4, COL11A2, CACNA2D1, HELQ, ASF1A, DQX1, METTL27, C1QTNF12, HOMER2, SUGP2, CAP2, MZF1, SETBP1, UNK, RBFOX2, PLA2G4B, UBE3D, TMEM25, PLN, HOXD1, TMEM82, PACSIN1, PLA2G10, TSPYL2, TATDN3, ANO4, EPHA10, CARF, PLCE1, SEPTIN6, RTKN, RRAGB, GABBR1, RAPGEFL1, XRCC1, KATNA1, LETMD1, LRRC17, SLTM, SNAP91, FLYWCH1, TSEN15, POU2AF3, KMT2C, JPH1, ZNF8, CAND2, NEK2, DPEP2, CPE, ATP2C2, EIF4A2, DKK2, PDK2, COL14A1, ZNF331, CCDC142, RSPH3, SRSF5, PAXBP1, WDR27, ZNF311, WNT9A, UNC45A, MLH1, IQCE, ZC3HC1, ZGRF1, CMYA5, ADRA2C, DENND6B, SEMA4G, BORCS5, AMHR2, MACROD1, TSNARE1, PEX26, LGALSL, PRKG1, HID1, CNN1, DFFB, ZKSCAN7, IKZF2, TCEAL1, ZNF197, LNP1, GNAZ, KDM8, LENG8, RGS7BP, ARHGEF25, SEPHS1, NEURL1B, ERMARD, PRX, CLK4, PALM, CACNG4, MYLK3, PAIP2B, ZBTB26, KLHL7, LHFPL3, UIMC1, MASP2, GATA2, NSUN3, KNL1, LVRN, KLHL13, PDSS1, SREK1, ISLR2, RIC3, LDLRAD4, POMT1, GFRA4, MSANTD2, PROC, ZMYM3, NFIB, SAMD11, KCNG1, ORC3, FRS3, MEF2C, SYNC, CCDC30, PPP6R2, RCCD1, MDN1, KAT2A, ZNF462, HMCN1, GJC2, IFT81, CHD3, CDK3, ACTC1, CCDC170, LUC7L3, RDH16, PER2, HOXB6, STX1B, ZNF268, CFAP91, LRIG3, PNCK, AARSD1, SMG1, XTBD1, DHX33, SAMD14, SLIT2, ZNF181, ZNF674, TTC23, SLF1, ANGEL2, DNAL1, GPD1L, RPRM, SOX13, PRKAG2, NCOA2, HERC2, TEP1, KLHL17, SLITRK5, DNAAF9, NR2F2, PTPRR, TUBA8, ATF7IP, HECTD2, NTRK3, SH3PXD2A, CCNT2, TGIF2, SFXN2, CPA6, AMY2B, SMARCD3, DYNC2LI1, UBE2T, CDH24, RBBP7, NTNG1, GNAT1, ZSCAN25, DCTPP1, CDC45, NELFCD, DPT, FBF1, ADGB, KBTBD12, BAALC, GPR17, PTGIS, VMA22, ZKSCAN8, FAAH, ARID2, THRA, ACAD9, PPP1R1A, CFAP54, NSL1, ZNF395, ZNF37A, LARS2, HOXD3, TRIM23, ZNF383, ANKRD39, NDOR1, BCKDHB, PPP1R12B, ASB10, SRGAP3, PCP4L1, CHTF18, EFNA2, TRPC4, KATNB1, SZT2, TADA3, TWIST1, USP28, GUCY2C, SNPH, CNIH3, BMI1, FAM180B, MEIS2, ASPG, SULF2, GAL3ST3, WHR1, PLEKHA4, TAF1A, MAMSTR, REM1, RBPMS2, ITFG2, LRRC20, SAMD13, GAS6, SCN1A, FAT4, HPF1, POLL, GMEB2, PRR22, MARK1, R3HCC1, ARHGAP39, AP4M1, MYH14, PEG10, REV1, MTCP1, PARD6A, PRPF4, COL4A6, MAPK11, G2E3, NPR1, ATAD2B, SFI1, TIGD7, FREM2, MSS51, ZNF202, XRRA1, GPR156, ELAC1, CCDC62, SYDE2, CDC14B, NREP, MRPS27, MLLT10, TMEM86B, HDDC3, CLK1, LY6G5B, CDKL1, AKAP8, FAH, LCN15, PSMC3IP, VHL, KMT2A, TRAM1L1, CCDC66, HOXB2, FAM117B, LRRC2, ZNF214, PIK3R3, MYO10, KCNN3, TOP3B, VARS2, CCDC43, TEF, EML5, BRMS1L, PHKG1, PCED1B, IGHMBP2, GUF1, UPF3A, IGSF10, TAB1, ERLN, MMS19, WDR19, ADAMTS18, SNAP25, COL4A5, ZNF32, PCP4, HYKK, STX18, NR6A1, ZSWIM1, ZNF184, SORBS1, PLCD4, SETMAR, SLC4A7, CFH, PLCH1, TCEA2, CREBZF, ZBTB12, ST6GAL2, HDGFL2, UROC1, PCNX2, RALYL, PNLDC1, NLE1, KAZALD1, CAV1, MIB2, LRWD1, TAF1D, CRISPLD1, DACT1, DNMT3A, ZNF512B, CCN3, DPCD, TONSL, PARM1, GLS2, KIZ, LCA5, ZNF692, PRKCZ, RGS9, HOXD11, NASP, NEIL2, TELO2, MIGA1, AMPH, ZNF175, TRIM65, SALL2, HOXD9, FBXW9, MYH11, HOXD4, UBQLN4

Column: 41598_2021_97319_MOESM6_ESM.xlsx-non-preserved_Rb-modules-Unnamed_9
Caption: lncRNAs hub genes were identified in preserved, non- and semi-preserved Rb-modules, respectively (Supplementary File **S6**)  Supplementary File S6
Genes (68): ZNF771, DDT, CDH5, GLTP, TMEM119, SYNGR1, HSF2BP, BEGAIN, MAMLD1, DUSP23, PKN3, RAMP3, TEK, IQCK, HSPB6, RAB34, PCOLCE2, TIE1, PEX11G, CD34, NOVA2, EMP2, TMEM255A, TSPAN5, KBTBD6, DYSF, ID3, TMEM243, GMDS, IFT27, DDAH1, MANSC1, UROS, CCM2L, GSTP1, GGT7, CSRP2, KLHL8, ROBO4, AIF1L, CD93, ACVRL1, FBXL8, ARL15, PREX2, SYT1, HTRA3, SCRN2, OAF, SHE, CA4, PLEKHG4, PGRMC1, WSCD1, MMRN2, SLC45A1, STK32C, HSPA12B, RAMP2, ECSCR, EXOSC7, BMERB1, SUPT3H, RASGRF2, LHPP, CCS, TMOD3, SMOC2

Column: 41598_2021_97319_MOESM6_ESM.xlsx-non-preserved_Rb-modules-Unnamed_13
Caption: lncRNAs hub genes were identified in preserved, non- and semi-preserved Rb-modules, respectively (Supplementary File **S6**)  Supplementary File S6
Genes (55): RECQL, EIF4G3, NRIP3, SENP5, PGM2, VCL, BRIP1, RCC1, RBM25, DHX36, DNAJC2, SLITRK4, CDC25C, LTV1, RIOK1, RRP15, ANLN, CEP164, NAE1, PHF20L1, DDX5, CPAP, MYO19, TCEAL8, CENPP, EPB41L2, UTP20, OPHN1, SMC6, CEP152, HNRNPA3, AHI1, SRPK1, ROCK2, KIF3A, KIF5B, CEP104, MAP7D3, WSB1, SDAD1, SPC25, CDK14, CLSPN, COG3, VPS35, SLC30A9, SLC39A6, RMP64, CHD2, SYTL2, MCM10, PTPRG, AASDHPPT, HMBOX1, THUMPD3

Column: 41598_2021_97319_MOESM6_ESM.xlsx-non-preserved_Rb-modules-Unnamed_17
Caption: lncRNAs hub genes were identified in preserved, non- and semi-preserved Rb-modules, respectively (Supplementary File **S6**)  Supplementary File S6
Genes (35): RABIF, UBE2E2, CCDC85C, MRPL36, PHLDA3, SNX21, CCDC71L, LZTS2, TNXB, ADO, PTOV1, STIM2, MEX3D, APCDD1, VGLL4, BLOC1S3, RFX1, TCF4, DYRK1B, HS3ST3A1, ZNF316, LPAR5, TMEM160, VWA1, MAPK7, ERBB2, TMEM9, ZNF358, RTN4R, VPS51, HRAS, FAM110C, PTPN21, CYP21A2, NDUFS6

Column: 41598_2021_97319_MOESM6_ESM.xlsx-non-preserved_Rb-modules-Unnamed_21
Caption: lncRNAs hub genes were identified in preserved, non- and semi-preserved Rb-modules, respectively (Supplementary File **S6**)  Supplementary File S6
Genes (27): ZBTB43, MPHOSPH10, ZSCAN29, GOLGA4, LMTK3, CLCN6, FAM193B, TNRC6A, RRP1B, PLCXD1, PLEKHG2, DEPDC5, ABTB2, SRL, TRMT11, PKP1, USP47, SENP1, MTMR4, NOP2, CAMSAP1, POLR3H, FITM1, INPP5B, TTPA, RUSC2, TBC1D31

Column: 41598_2021_97319_MOESM6_ESM.xlsx-non-preserved_Rb-modules-Unnamed_25
Caption: lncRNAs hub genes were identified in preserved, non- and semi-preserved Rb-modules, respectively (Supplementary File **S6**)  Supplementary File S6
Genes (243): IMPA1, GALNT6, ACOD1, CHST4, SLC22A4, PTGIR, CCR6, MATK, PDE1C, TENT5A, PARP14, IBSP, NR4A1, IL17REL, CD38, NR4A3, S100A8, CXCR1, IL1RN, SYAP1, TREML2, TMC5, IL2RG, NEFM, ZC3H12A, SORL1, FCER1A, SLCO4A1, FCER2, CCL2, SLC6A14, SLC25A19, ITGB7, ELL2, PTK2B, SLAMF6, STK26, IL17A, IGSF6, CD48, DTX1, CP, TCAIM, TARM1, CCL20, PNRC1, RGS18, ZFYVE28, NAIP, AGR2, RIPOR2, TNIP3, SERPINF2, ADORA2A, MT1E, TMIGD2, OSM, CCL22, CD44, GPR132, GLRX, NR4A2, RNF152, CSTA, SAMD9, TIMP2, PIK3AP1, NFE2, RNASEH1, LYZ, PALM2AKAP2, CCRL2, MEFV, RASGEF1B, CD274, VLDLR, SDS, CLCA1, HP, SASH3, ALAS1, PTX3, APOLD1, CASP4, SUCLG2, HK3, TNFSF9, PADI1, CHI3L1, NAB1, CD80, NT5C3A, TANK, KLF4, TNF, CASS4, ISG20, H3-5, MYO1G, IL7R, CD53, NOD2, GRHL3, NHERF1, STEAP4, CSF3, IL1R2, NLRP3, GPR171, OLR1, CYP27B1, IFIT2, LBX2, KNG1, CD72, IL1A, TMEM41B, METTL18, SELE, CCR7, CXCL3, PADI4, ADGRE3, RILPL2, SELL, STAT1, TGM3, TIFA, IL2RA, CSF3R, TNFSF4, CD82, FOSB, CASP7, RASSF5, SOCS3, EGR2, DEFB1, WARS1, DUOX2, GAPT, SPTSSA, CSF2RB, LIF, IL18RAP, LIMD2, ETS1, BCL2L15, CXCL8, RNF149, DUOXA2, RNF19B, IL1B, CXCL2, IL18BP, MAX, S100A12, MYBPC2, FGL2, LY75, CXCR2, RAB27A, SRGN, DUSP2, IL6, GPR84, SKIL, VNN2, DUSP1, VDR, TMPRSS2, FAM32A, RETN, CYLD, ERO1A, TREM1, RHOH, VASP, LIPM, FCAR, PDE1B, RAC2, ARHGAP15, NABP1, KMO, ZC3H12D, ZFP36, CYTIP, HS3ST1, EVA1C, PDE4B, PIK3CG, PLEK, MAP4K1, TREX1, PIM3, ARHGAP9, CLEC4F, LSP1, RHOV, SELENBP1, ANKRD22, SLC13A5, IL18, IKZF1, ADGRE1, SQOR, CCR2, CCL19, CAPN14, TSPAN32, HSH2D, S100A9, AHSG, IFIT1, PLA2G5, CNR2, TNFAIP3, NFKBIA, CXCL5, SAMHD1, CREM, SPRYD7, MSMB, LAP3, AVIL, CARHSP1, ADCY2, AKR1C4, NFKBIZ, CD101, POU2F2, A2M, CYP3A4, MCEMP1, AKNA, CCL3, ARHGAP45, ACSL5, EHBP1L1, IL2RB, FGF7, GSN

Column: 41598_2021_97319_MOESM6_ESM.xlsx-non-preserved_Rb-modules-Unnamed_29
Caption: lncRNAs hub genes were identified in preserved, non- and semi-preserved Rb-modules, respectively (Supplementary File **S6**)  Supplementary File S6
Genes (103): TOB2, CD81, ST3GAL2, IL6ST, SERPINE2, FOLR3, RTN3, SCD, CLMN, FGFR1OP2, ADAM12, HMGCR, MDH1, PACSIN2, TENM4, PDE4D, G6PC3, ST8SIA2, SLC18A2, ACSL4, HEXIM2, ANGPT4, PDZD8, NRARP, BCAT1, KCNK1, UST, GPM6B, IL1RAP, PRPS2, ITGAE, ELOVL5, TMEM250, GINS4, ARRDC4, MAGEL2, PPP1R3B, PITPNM1, GPR21, PXYLP1, ATP8B4, GSTT1, LSAMP, PLBD1, LIPE, CD248, SLC16A13, OLFML3, ZBTB46, ABCA7, ARL6IP6, TIPARP, ALPL, PRRC2A, DDIT4, TK1, ING2, NDUFAF4, ATXN7L1, CCND3, RBM14, APOO, PDLIM2, PTPN5, CSPG4, PLPP3, CGREF1, PXMP4, TUBA1C, GNB5, MOCOS, RAP1GAP, KRT78, SLC6A9, EEF1E1, ANKS1B, NXT2, LGALS1, ATP1B3, STAC2, SLC16A7, KYAT3, SLC45A3, ERH, XKR8, KHK, COL23A1, TRIM32, LIPG, MXRA5, SEMA3F, ALKAL2, MCTP1, RNASE10, PMM1, MIF, SUOX, TMEM161A, GLIS2, RCN1, MCTP2, GPAT3, LPAR3

Column: 41598_2021_97319_MOESM6_ESM.xlsx-non-preserved_Rb-modules-Unnamed_33
Caption: lncRNAs hub genes were identified in preserved, non- and semi-preserved Rb-modules, respectively (Supplementary File **S6**)  Supplementary File S6
Genes (42): MRM1, PTH1R, ENDOG, PM20D1, CHCHD2, SH3BP5, AP5B1, TTLL12, GADD45GIP1, SLC2A1, FUOM, TOR2A, DNLZ, SCAND1, HLX, HCFC1R1, TP53I13, IL17RC, CINP, ACOT8, DHRS1, NCBP2AS2, ACO2, TRIM47, NDUFB1, EXOSC6, DPM3, R3HDM4, MAP3K11, SF3A1, ASMTL, MRPL41, FAM174A, NDUFB7, HMOX2, ATP5MG, TFEB, SSBP3, LRFN3, IL11RA, COX8A, TBC1D25

Column: 41598_2021_97319_MOESM6_ESM.xlsx-non-preserved_Rb-modules-Unnamed_37
Caption: lncRNAs hub genes were identified in preserved, non- and semi-preserved Rb-modules, respectively (Supplementary File **S6**)  Supplementary File S6
Genes (51): STXBP6, INO80D, DLGAP1, HIPK1, CEP128, MYO9A, CPNE5, PHC3, MAP3K2, ZNF234, CPVL, FZD6, ARSK, NFAT5, NBEAL1, CD109, MAK, SGPP2, RASSF9, ANO9, ASB14, LRRC58, PRRG4, BRI3BP, ERBB3, BBS5, MFAP5, MCU, CRPPA, LNPEP, CLOCK, MGST2, DUSP28, RAB27B, EYA1, PPP1R9A, SDR42E1, TMED8, UHMK1, ZNF704, NAALADL2, HNF4G, CCDC28B, TMEM232, NHSL3, ENOSF1, MARVELD3, SUGCT, B3GLCT, NT5DC1, L3MBTL2

Column: 41598_2021_97319_MOESM6_ESM.xlsx-non-preserved_Rb-modules-Unnamed_41
Caption: lncRNAs hub genes were identified in preserved, non- and semi-preserved Rb-modules, respectively (Supplementary File **S6**)  Supplementary File S6
Genes (189): PTPRM, TNS3, TSPAN9, UBXN4, HAL, VSTM2L, CDIP1, HOMER3, P2RY14, P4HA1, BEAN1, LEPROT, GPR34, PTPRK, LAMA2, CTPS2, MTMR9, SOX4, RRM2B, HFE, SCN8A, RWDD2A, PDZD2, CYP11A1, NPPC, YPEL5, ANK3, NT5M, CX3CR1, SLC7A9, TP53BP2, EPDR1, NADSYN1, PLEKHG1, PMEPA1, CBR3, DCLK2, PHETA2, FZD1, TBC1D7, MYO1D, SVBP, CELF2, BACE1, TMEM132A, CCN4, MATN2, CALB1, ABHD4, SLC35G1, RASL11A, CLDN6, GCLM, EIF2AK4, PLA2G4F, ASS1, ASL, CARMIL1, THTPA, MYLIP, HHIPL1, KLK5, PLSCR3, UHRF2, CARD11, DUS2, EPHX3, FUCA2, RCBTB1, SYCE2, ERMP1, RHOBTB1, TMEM200C, HABP4, DNM3, APP, CTPS1, ATRNL1, CERT1, OCEL1, LRRN1, IGDCC4, TMEM79, ZMAT3, MMP11, GHDC, WNT5B, ALDH9A1, ACSBG1, PAK6, COL26A1, PRKCA, TMEM26, NINJ2, PHC1, CHRNA7, GABARAPL1, DOCK5, BAP1, VAC14, GRAP, CALHM2, CHCHD5, CASP6, ABCD4, SH3TC1, PRPSAP2, IGLON5, ACRBP, SFRP1, VTI1B, AK3, GALR1, CD99L2, MFN2, GUCY2D, PLEKHF1, WNK4, DCLRE1A, LUM, TJP1, ZFYVE1, TBC1D2, AFDN, GABRA1, CMTM3, GCA, SLC9A9, EVL, SPOCK2, MAP1LC3A, PCSK6, SCARB2, ACVR2B, NGEF, MRC2, GALM, GLRX5, MTMR10, ALDH1A1, ZDHHC12, COLEC12, GPR37, PDE9A, SLC35D3, MEGF10, USP20, MINK1, KCNJ15, SPPL3, ANXA7, TMEM37, MRPS9, NGLY1, CPEB2, GCLC, PAQR8, ADAMTS16, SMPD3, APBB2, FGD1, RAD51B, APPL2, FYCO1, PPFIBP2, SLC38A3, TEX264, USP6NL, GADD45A, PNRC2, SELENOP, ALDH1A2, EFHD1, STON2, ATG10, AJAP1, HAND2, STARD3NL, MSRA, EPOR, CTNNBL1, VPS8, B3GNT9, RAB11FIP1, MRFAP1L1, CDH2, TMIGD3, SMYD4, NFE2L1

Column: 41598_2021_97319_MOESM6_ESM.xlsx-non-preserved_Rb-modules-Unnamed_45
Caption: lncRNAs hub genes were identified in preserved, non- and semi-preserved Rb-modules, respectively (Supplementary File **S6**)  Supplementary File S6
Genes (73): FIGNL2, AGAP3, ZNF142, MIEF2, LRFN4, SACK1H, CD151, BCAM, B3GNT8, SFT2D3, CHCHD10, TMEM121, MTMR12, NOL12, PPP1R35, ARSH, ZNF580, ZFPM1, CRB3, RPS29, CLBA1, TTYH1, GTF3C5, KIF26A, PTP4A3, LENG9, ZNHIT2, PPP1R16A, LZTS1, ING5, MCRIP2, ZXDC, IQSEC1, ZNF575, TBC1D10A, ZNF74, KLF13, PODNL1, FAAP20, TPRN, EME2, ZNF579, DUSP7, RET, SARDH, ANTKMT, ADRB1, ITPR3, OBSL1, CLTB, APLNR, EPS8, SACK1E, ALG12, PAK4, LRP11, THAP7, GFOD2, PNPLA2, ZNF319, CEP170B, NR2F6, KLF15, PAPLN, GATD3, TRIOBP, NKD2, HIC1, TRAF2, SIPA1L3, SNX15, LAD1, SELENOO

Column: 41598_2021_97319_MOESM6_ESM.xlsx-non-preserved_Rb-modules-Unnamed_49
Caption: lncRNAs hub genes were identified in preserved, non- and semi-preserved Rb-modules, respectively (Supplementary File **S6**)  Supplementary File S6
Genes (37): GALNT7, DOP1A, SH3GLB2, REEP2, CDKN1C, SIRT5, HOXC4, ZFHX3, ADD1, ATG13, TSSK3, NEK7, MYOM3, PLXNB1, FOXO4, SCYL2, DUSP3, PPP1R26, MAML3, SLC4A4, EPHB2, ABCG4, IL20RA, ZNF185, NR1D2, MKX, ITGA3, CCDC112, PBRM1, KCNK12, YPEL1, C4BPA, BOK, ZFAND6, RAI2, EHF, TM4SF4

Column: 41598_2021_97319_MOESM6_ESM.xlsx-non-preserved_Rb-modules-Unnamed_53
Caption: lncRNAs hub genes were identified in preserved, non- and semi-preserved Rb-modules, respectively (Supplementary File **S6**)  Supplementary File S6
Genes (85): SLC67A1, TUBB1, TLR9, RTN4RL2, CBARP, DOHH, KCTD17, ARHGAP23, MAD2L1BP, IER5L, CACTIN, LRG1, CRKL, INSIG1, HBB, MARK2, LDLR, LMNA, OSBP2, MAPK12, KIF13B, AMIGO3, GNE, LDLRAP1, SYVN1, ZBTB42, MAST1, MRTFA, ASPHD2, CDC42EP5, SPRYD3, PPP1R14A, SFTPD, PDPK1, SPRN, MTURN, NYAP1, XBP1, RDH11, UAP1, CDR2, GALNT10, RNF207, MICALL1, CBX4, ZBTB7B, BAG3, RARA, YBEY, DLGAP3, PDCD1, PIEZO1, IL27RA, SGSM1, DNASE1L2, ZNF628, RAB43, IRF2BPL, FAM43A, ADRA2A, TEAD3, ZNF213, SPRED3, GPR162, EHD1, ZNF165, SEC16A, CDK2AP2, DEXI, DMWD, ERGIC1, CREB3L1, SPRY2, SPSB4, NRXN2, FSTL3, PRSS2, BCCIP, RFLNA, PHLDB1, RRAS, JMJD6, PNP, FAM131A, RHBDF1

Column: 41598_2021_97319_MOESM6_ESM.xlsx-non-preserved_Rb-modules-Unnamed_57
Caption: lncRNAs hub genes were identified in preserved, non- and semi-preserved Rb-modules, respectively (Supplementary File **S6**)  Supplementary File S6
Genes (26): ADCY4, TMEM67, SLC35E3, FYN, GSTCD, DTWD1, EXOC3L1, MCAM, DIPK2B, SFRP5, SEMA6A, TRIQK, LBR, CLDN11, MYCBP, PROCR, TMEM14A, FLRT2, SHROOM4, SOCS5, TC2N, FAR1, UNC5C, SLC10A7, SERPINA11, TIPE1

Column: 41598_2021_97319_MOESM6_ESM.xlsx-non-preserved_Rb-modules-Unnamed_61
Caption: lncRNAs hub genes were identified in preserved, non- and semi-preserved Rb-modules, respectively (Supplementary File **S6**)  Supplementary File S6
Genes (111): NPNT, CST6, CAMK1, MIF4GD, PIP5K1B, SYTL5, RIGI, PRSS8, CFB, LPL, CAB39, SLC25A48, PNPLA1, APOBEC1, NDRG2, MS4A8, PTPRZ1, C1QTNF2, MAPK13, STAP2, MISP, GRAMD1C, ZNF705A, FHIT, HPD, PITHD1, ISG15, TMCC3, TMEM45B, USP43, NMI, ANKRA2, CRIP1, SLC44A5, GCNT3, SERPINB6, PIGR, FA2H, PARP9, SPINT1, SNTA1, SH2D4A, PARP12, IFI27, UTP14A, SMAGP, RPP38, PRSS22, FAM3B, CDS1, CCNI, IRF7, LYPD6B, VTCN1, RGMA, ZNFX1, IFI44, LBP, MAB21L3, DYNLT3, SLC13A2, RBM48, FOXA1, MXI1, KIF16B, CRISP3, EPSTI1, IFI6, SAA2, ELF3, USP18, C9, HSD17B11, MX2, ADRB2, CYP24A1, MX1, ADGRF1, PHACTR2, PLEKHF2, UBR7, BCL2L14, LTF, PDCD1LG2, MGMT, MUC1, PML, XAF1, MAP3K8, PRR15, ATP6V0A4, TTC33, SLC6A12, LIPH, DBNDD2, SCIMP, SERPINB13, EDAR, ACP3, LIPT1, VNN1, TSPAN1, CMPK2, PLEKHS1, PPP1R14D, DET1, SERPINB7, SLC15A1, ZBP1, IFIH1, DDRGK1

Column: 41598_2021_97319_MOESM6_ESM.xlsx-non-preserved_Rb-modules-Unnamed_69
Caption: lncRNAs hub genes were identified in preserved, non- and semi-preserved Rb-modules, respectively (Supplementary File **S6**)  Supplementary File S6
Genes (41): CDCA4, RADIL, AP1M2, SSH3, TULP3, CAVIN4, GRHL2, USP21, APC2, MYO5B, PLEKHH1, EPHA1, STX3, GABPB2, DDR1, UGT1A6, CPT1B, TMEFF1, TUBE1, ESRP2, SOX12, ELOVL7, MAB21L4, SBSPON, MAPK8IP2, HSPA2, MLLT3, TLE2, HOXA2, GDF7, THADA, ARHGEF16, ST8SIA5, ARHGEF37, EFS, BICDL1, NEO1, SLC2A11, NOXA1, IFITM5, HEXD

Column: 41598_2021_97319_MOESM6_ESM.xlsx-non-preserved_Rb-modules-Unnamed_73
Caption: lncRNAs hub genes were identified in preserved, non- and semi-preserved Rb-modules, respectively (Supplementary File **S6**)  Supplementary File S6
Genes (47): DTNB, TSPEAR, CHST7, RGS5, ZDHHC23, PLPPR3, CIB2, HCN1, NKD1, CDK20, SHOX2, LIMCH1, AXIN2, CHST14, EFR3B, MAL, TNFRSF19, FOXF2, TSPAN19, KLHDC9, SLC7A5, INPP4B, MDK, ANO3, ITIH5, KCNC4, ZNRF3, RAVER2, HAS3, MAP3K9, CDCA7L, ENHO, NUDT17, TSLIG3C, TPGS2, NOG, HLCS, ERICH5, CAMK4, ADGRA2, ADRA2B, DSG2, FGF1, SACK1G, SLC19A3, GDF6, COLGALT2

Column: 41598_2021_97319_MOESM6_ESM.xlsx-semi-preserved_Rb-modules-Unnamed_1
Caption: lncRNAs hub genes were identified in preserved, non- and semi-preserved Rb-modules, respectively (Supplementary File **S6**)  Supplementary File S6
Genes (151): ARHGEF12, LIN9, RMDN2, SINHCAF, SASS6, SLF2, ELF5, FHL5, TAF8, SPG11, PIKFYVE, DHX35, SOX5, OTUD7B, PUM2, PCGF6, EXD2, USP13, DNAJC22, CCDC34, MIB1, RC3H2, SIPA1L1, ARFGEF1, WEE1, ZRANB3, BICD1, DPY19L3, SLC35D1, DPP8, MAN1A2, OTULINL, AGL, SERTAD4, IPO7, TAF4B, IMPACT, XIAP, RASL12, USP24, GNAT2, ARHGAP32, SLC22A15, LYRM7, CNST, ZFAND1, DCAF10, CLHC1, KANSL1L, CACUL1, TSC1, TMTC1, TRIM45, KIAA1958, LATS1, APPL1, ZFP3, CCDC191, DCUN1D4, LCOR, DMTF1, TBCE, PRKCI, USP34, LEMD3, VILL, PRDM5, UGT2A1, TRIM44, BDP1, RAB11FIP2, EPM2AIP1, ADAM28, ZNF641, TARBP1, PCYOX1, TUB, ASPH, PREPL, CDK19, SEPSECS, SCD5, TTBK2, PDE5A, RGS7, MFSD6, N4BP2, GTF3C4, SLC3A1, HPS5, CAMTA1, PPA2, ZNF277, ZFP57, TEAD1, FBXL20, NAV2, ZWILCH, ZBTB8A, KALRN, HCFC2, RTTN, FRS2, PRKAB2, NEDD1, PLS3, TTC3, ZNF449, CCDC18, BAZ2B, CDC42BPA, PLEKHA2, WRN, SPICE1, NRBP2, ABLIM3, CLASP2, WDR35, LRCH3, RESF1, MTPAP, MFN1, TUBGCP5, MID1, GPALPP1, RIMKLB, CA5B, NRIP1, PABPC4L, KIDINS220, TSACC, SLK, PKHD1, ZNF557, MYEF2, LRRC3, RHBDL3, TRPC1, ZBTB10, SANBR, SYNPO2, FAM133B, SMC5, ATE1, USF3, MSRB3, ANKRD50, PHKB, TRIM33, PKN2, MEX3A

Column: 41598_2021_97319_MOESM6_ESM.xlsx-semi-preserved_Rb-modules-Unnamed_5
Caption: lncRNAs hub genes were identified in preserved, non- and semi-preserved Rb-modules, respectively (Supplementary File **S6**)  Supplementary File S6
Genes (113): ETNK1, SELENOI, LDAH, SLC18B1, UBE2Q2, GNB4, TMEM132B, DAG1, C2CD3, XYLT1, CLIC4, PALS2, RO60, EIF4EBP2, ATM, FBXL7, MLEC, AGO3, TRIM24, CPD, SEC23A, SNX13, ANKRD28, HIP1, SPARC, UBR1, REEP3, ARHGEF10, COMMD8, STBD1, STAU2, LOX, ATP11B, SMIM1, LYSMD3, BBS7, XRN1, RBPJ, TAB2, H6PD, IFT80, TAOK1, LINGO1, ELK4, CPZ, DDR2, RBMS3, KIF2A, OTUD6B, MED13, TMX3, TMEM245, KRAS, TBCK, SKIC3, SLC44A1, HOOK3, GNG12, ACAP2, GMFB, TNKS2, FAM20B, MTPN, LYVE1, ITCH, VPS35L, CREB1, FKTN, HEATR5A, SLC25A27, RC3H1, PTGFRN, GFPT1, NIPAL1, SOCS2, NECTIN3, CEP41, KICS2, HEG1, ZC3H12C, LACC1, SYT9, SETD4, MACC1, AMMECR1, DNAJC10, LHX6, TRPM7, RBM12, PIK3C2A, COL12A1, PLD2, LYST, FER, METTL21A, AMOTL1, TNPO1, TMEM181, CBL, RALGAPB, GULP1, SLAIN2, EIF5A2, PRNP, FOXN2, PIGG, YIPF6, VKORC1L1, DCBLD2, IREB2, YAP1, IPO11, FAM135A

Column: 41598_2021_97319_MOESM6_ESM.xlsx-semi-preserved_Rb-modules-Unnamed_9
Caption: lncRNAs hub genes were identified in preserved, non- and semi-preserved Rb-modules, respectively (Supplementary File **S6**)  Supplementary File S6
Genes (41): GALNT5, THBD, SAPCD1, CES1, PLP2, BPIFB2, LYPD2, GALNT12, FOXO3, LRRFIP1, FMO3, RFLNB, ZPBP2, TMEM213, ATXN1, IRAK3, EFEMP1, GPAT2, THAP2, PTPRN2, TSPAN12, MED30, ITPRIPL2, NET1, HOXA1, AASS, SVOPL, METTL23, RNASE13, CLMP, CXCL12, HTR4, VMA21, ASCL2, FZD8, IMMP1L, TMEM71, CFI, SLC36A4, PDE3B, GLT1D1

Column: 41598_2021_97319_MOESM6_ESM.xlsx-semi-preserved_Rb-modules-Unnamed_13
Caption: lncRNAs hub genes were identified in preserved, non- and semi-preserved Rb-modules, respectively (Supplementary File **S6**)  Supplementary File S6
Genes (48): TSPAN15, ARL5A, GRSF1, ZBTB38, CRYAB, CAMKMT, MEGF11, CCDC69, GABRB3, GSR, AQP5, PABPC4, RRP12, UBXN2B, GSDME, PCBP3, NALF2, EEF2, EBNA1BP2, TRMT1, GJC1, FXR1, SNCA, RRS1, CMSS1, RASA3, ABHD18, NPM1, FGFR1, PRDX4, RBPMS, S100A1, MYC, RMND5A, TTLL7, BLTP3B, FASTKD1, STK38L, RAB29, MPRIP, AP1AR, CLIP1, TBKBP1, GEM, CDK8, JPH3, CADM4, VWA8

Column: 41598_2021_97319_MOESM6_ESM.xlsx-semi-preserved_Rb-modules-Unnamed_17
Caption: lncRNAs hub genes were identified in preserved, non- and semi-preserved Rb-modules, respectively (Supplementary File **S6**)  Supplementary File S6
Genes (121): AFF1, CIDEA, IL6R, B4GALT4, MESD, ABHD17C, PKLR, TPCN1, ANPEP, CPT1A, DNAJC16, RAB4B, NCLN, CANT1, ANAPC11, SLC35A2, NHS, CLDN12, XPNPEP1, CLCN4, SRPRB, FAM3C, ABRACL, TPM3, CHST2, SEC23B, TM9SF3, STXBP2, TPMT, CYB561D2, PPM1H, STEAP1, SPSB2, MOV10, PDXK, TMED3, ATP10D, MPV17L2, WDFY2, ARPC5L, KDM1B, MCUB, DLG5, HSD17B12, MME, DISC1, MRPS17, TVP23B, CA13, FHOD1, TSKU, ABHD6, LIMK2, PYGL, ANGPTL4, PLXDC1, POR, ENTPD7, TFE3, GJB3, CYCS, PKM, CD63, SREBF1, GALE, LMAN2, GNPNAT1, TWF2, MOGS, ASTN2, CAPZB, RRBP1, MTF1, PPIF, ACP4, SLC43A3, SELENOS, PNKD, IL17RA, GOLGA2, SULT1A1, SSR3, ADIPOR2, SGSM3, EPB41L3, SLC31A1, MEMO1, RDH10, TM6SF2, AK2, CCL16, PPT2, SLC27A4, PREP, CYP1B1, OLFML2B, TCF12, MKNK1, ATP6V0D1, SRC, CRISPLD2, HYAL1, APH1B, FAM163A, RHOU, F2RL1, STEAP2, RNF125, PLIN3, CTTN, TOR1B, ARHGAP26, MAK16, PSTPIP2, RNASEK, GPR39, NDEL1, DHRS7, ST3GAL4, EMILIN1, E2F4

Column: 41598_2021_97319_MOESM6_ESM.xlsx-semi-preserved_Rb-modules-Unnamed_21
Caption: lncRNAs hub genes were identified in preserved, non- and semi-preserved Rb-modules, respectively (Supplementary File **S6**)  Supplementary File S6
Genes (113): NME3, YOD1, OXSM, F10, ACBD4, SUN2, KLHL41, PNKD, METRN, ZNF503, NUPR2, ZNF570, DCXR, ENPP4, RASL10B, NPDC1, GPR27, TMEM265, ZNF235, DUSP22, ARHGAP10, TMEM131L, TPGS1, JADE2, AZGP1, GPIHBP1, ZSWIM3, DGCR2, THAP11, TCF7L1, CPLANE2, ARMC5, MARCHF2, TXNIP, LGI4, B4GALNT2, AKTIP, HSPA1L, GLI4, TMEM187, PHYHD1, AHNAK2, SAC3D1, TTC22, FRYL, SMCO4, LRRC26, SLX9, KLC4, PCDH1, SIVA1, ACOX2, NRAP, GCDH, MZT2B, IP6K2, SIGIRR, ZNF584, CRYBG1, CAVIN1, TMEM240, TRAPPC5, PRKD2, MLYCD, REX1BD, RDH14, ACOT4, FAM162A, GCNT1, PLCD3, EGFL7, RMND5B, SWSAP1, YJEFN3, BCL7C, CLCN3, TIGD5, WBP1, FBXL15, CITED1, MESP1, ZNF174, EEFSEC, SLC50A1, CLDN5, TJP3, KLHL26, FBXO2, NAA80, MPST, NEBL, MTUS1, CBX7, FAAP100, PLPP7, KCNAB3, H1-10, SH3GL2, RASD2, TMUB1, ZBTB16, DOCK9, BAMBI, HSD17B8, INAFM1, METTL26, AAR2, CPEB3, EPS8L1, GCNT2, MALSU1, KLHDC8B, CDPF1

Column: 41598_2021_97319_MOESM6_ESM.xlsx-semi-preserved_Rb-modules-Unnamed_25
Caption: lncRNAs hub genes were identified in preserved, non- and semi-preserved Rb-modules, respectively (Supplementary File **S6**)  Supplementary File S6
Genes (88): ADK, TUSC3, ADAMTS2, IGFALS, RBP4, RASSF8, POLR2A, SLC2A10, PINX1, VOPP1, SIX2, PHACTR3, KLHL3, TAF13, PRKAR2A, CNTN2, ELK1, CHST10, SLC25A5, HACD3, ZNF792, KATNBL1, EPB41L1, COPB1, ARHGAP31, TMEM45A, GPR180, ARHGEF40, TMEM64, CNN3, SLC49A3, LNPK, TRPT1, TRAM2, GALNT2, GPX7, CACNA1A, FAR2, ZEB2, SNAI2, PTGR3, WDR77, WNT5A, NUP188, NT5DC2, S1PR2, PDP2, FOXK2, KIF5A, RNF185, ANKFY1, TMEM263, BTBD1, NUFIP2, CHAC1, TSHZ3, CDK2, COA7, ARMCX3, BCORL1, ADCY3, MAGED1, ARAP3, COL5A2, PAK1, IGFN1, EMILIN2, MPZL1, EMC1, PTAR1, CSMD1, PLPPR2, DCTN5, FKBP14, SERPINF1, NECTIN1, CCDC134, GDNF, TTI2, PKNOX2, ITGA5, TAF6, CHSY3, EPHA5, MOB3C, ITGA9, FKBP7, GTF2H3
